Gene lists read by software from the paper's tables and supplementary files (Rummagene). Names were converted to human gene symbols, whatever the organism studied; row order is not kept.

Genes (26): GAS6, RPL11, EPHB3, CCL5, EIF3F, ABCF1, SRP14, ESRRA, RPL28, CAPNS1, HSPA6, PLD1, PARK7, GUCA1A, RPL21, MMP14, GDI2, CYP2A6, EIF4G2, CYP2E1, FNTB, EIF3D, DAD1, TRADD, TARDBP, RPL35
Column: TSWJ2012-753430.pdf-1-Gene; TSWJ2012-753430.nxml--Gene
Caption: on the graph. The number of edges connected with each gene was listed in **Table 2**  The number of edges connected with each gene in GSE6536 data exampleABCF1EIF3DSRP14RPL28EIF3FCYP2A6RPL35GDI2RPL11GAS6DAD1RPL21EPHB3MMP14ESRRAPRPF8*HSPA6PARK7TARDBPSEPT2DDR1*TRADDEIF4G2CAPNS1PLD1UBA7*CYP2E1FNTBGUCA1ACCL5

Paper: PMC3540759
